Source: Rummagene, which extracts columns of genes from supplementary tables. Genes are given as human symbols even where the study used another organism, and not in the table's order.

Genes (82): PGK2, FABP3, CS, ENO1, HSPD1, BHMT2, MYOM1, IDH2, EEF2, RAN, SUCLA2, PREP, CALR3, GPHN, SRL, ENO3, NSFL1C, HSPA4, LDHA, AK1, USP14, MYLK2, LUM, BIN1, HSP90AA1, HSPA8, GOT1, IDH3A, NACA, TNNC2, TXN, ATP2A2, CKM, MPST, PDCD6, PPID, PRDX6, UBA5, HINT2, ALDOC, PSMB3, DPYSL2, ACY1, UBA52, THOP1, LDB3, ALDH9A1, NME2, PGAM1, MYL6, PDIA3, RPS27A, EEF1A2, AKR7A2, ALDH2, AGL, GDI1, PPIA, NEDD8, PKLR, TPT1, GAPDH, ADPRS, ATOX1, TTN, GPI, AHNAK2, FH, DLD, PGM1, ESD, MYL11, RTN4, GAMT, MYL1, GLO1, NPEPPS, ANXA4, MYOM2, GSTM2, SOD1, PRDX1
Column: mmc2.xlsx-Log2FC-NCvsPC-Unnamed_5

Genes (66): NSFL1C, HSPA8, ACADL, RPS27A, LUM, ATP5F1B, EEF1A2, DPYSL2, HSPA4, SOD1, DLD, YWHAE, ACY1, TNNC2, PRDX1, PSMA7, TXNL1, THOP1, VCP, IDH3A, PDLIM3, TPT1, CS, OXCT1, AHNAK2, ALDOC, GOT2, YWHAG, GPI, PSMB3, UBA5, UGP2, HSPD1, EEF2, LDB3, AGL, STIP1, MYL1, SH3BGRL3, FH, GOT1, MDH1, PPID, NPEPPS, PGK2, PRDX6, AASDHPPT, CALM2, ALDH9A1, APOA1, HSP90AB1, PSMB1, GAMT, AK1, PYGB, IDH2, BIN1, PKLR, ACO2, FABP3, GSTM2, ENO3, TCP1, SCRN3, ADPRS, GAPDH
Column: mmc2.xlsx-Log2FC-NCvsTNP-Unnamed_5; mmc2.xlsx-jVenn_diagram-Unnamed_3

Genes (9): ALDH5A1, SUCLA2, CALR3, ALDOC, ADPRS, AHNAK2, HINT2, MYLK2, NACA
Column: mmc2.xlsx-Log2FC-PCvsTNP-Unnamed_5; mmc2.xlsx-jVenn_diagram-Unnamed_5

Genes (82): PKLR, RAN, PGAM1, AGL, NPEPPS, NEDD8, SRL, HINT2, PPIA, MYL6, MYL11, RTN4, PREP, MYL1, MPST, LUM, ALDH9A1, GDI1, PPID, SOD1, IDH2, FABP3, AK1, LDB3, GLO1, USP14, PGM1, PRDX1, ESD, CS, PDIA3, HSPD1, MYLK2, NSFL1C, GPI, ALDOC, ATOX1, TTN, HSP90AA1, IDH3A, BHMT2, ACY1, TNNC2, PRDX6, ADPRS, PGK2, EEF1A2, LDHA, BIN1, GPHN, PDCD6, GOT1, UBA52, SUCLA2, EEF2, PSMB3, TXN, GSTM2, ALDH5A1, AHNAK2, NACA, CKM, UBA5, ENO3, GAMT, ENO1, RPS27A, TPT1, MYOM2, FH, ANXA4, HSPA8, THOP1, ATP2A2, HSPA4, MYOM1, NME2, DPYSL2, GAPDH, DLD, CALR3, AKR7A2
Column: mmc2.xlsx-jVenn_diagram-Unnamed_1

Genes (33): ANXA4, SRL, RAN, CKM, ATP2A2, PGAM1, UBA52, ATOX1, NME2, PDCD6, TXN, RTN4, MYL6, GLO1, ESD, PGM1, MPST, USP14, AKR7A2, LDHA, MYOM1, PDIA3, BHMT2, PREP, TTN, ENO1, GDI1, PPIA, NEDD8, MYOM2, MYL11, GPHN, HSP90AA1
Column: mmc2.xlsx-jVenn_diagram-Unnamed_6

Genes (23): STIP1, UGP2, OXCT1, VCP, APOA1, MDH1, YWHAG, HSP90AB1, SH3BGRL3, ACO2, TXNL1, ATP5F1B, AASDHPPT, PSMA7, CALM2, PDLIM3, TCP1, PSMB1, YWHAE, SCRN3, ACADL, PYGB, GOT2
Column: mmc2.xlsx-jVenn_diagram-Unnamed_7

Genes (40): FABP3, NPEPPS, DLD, LUM, ENO3, HSPD1, IDH2, IDH3A, FH, DPYSL2, GSTM2, EEF1A2, PRDX1, HSPA4, SOD1, NSFL1C, PGK2, MYL1, HSPA8, GAMT, ALDH9A1, TNNC2, AGL, ACY1, BIN1, GOT1, THOP1, TPT1, GPI, PKLR, LDB3, RPS27A, GAPDH, EEF2, PRDX6, AK1, CS, UBA5, PSMB3, PPID
Column: mmc2.xlsx-jVenn_diagram-Unnamed_8

Genes (6): NACA, ALDH5A1, SUCLA2, HINT2, MYLK2, CALR3
Column: mmc2.xlsx-jVenn_diagram-Unnamed_9

Genes (69): MYLK2, TXN, PDIA3, PDLIM3, GOT1, PYGB, ESD, BHMT2, GLO1, MYL1, PRDX6, PDCD6, UGP2, PRDX1, HSPA4, APOA1, PSMB3, BIN1, ACO2, CKM, PSMA7, FABP3, ATP2A2, DLD, TXNL1, IDH3A, GAPDH, SUCLA2, PSMB1, GSTM2, TCP1, GPI, ALDH5A1, ENO3, LDB3, LDHA, ENO1, PGM1, MDH1, ADPRS, ATP5F1B, AGL, PGK2, AHNAK2, ALDOC, GOT2, ANXA4, SRL, ACADL, STIP1, RPS27A, ALDH9A1, PGAM1, IDH2, SH3BGRL3, TNNC2, CALR3, GAMT, AKR7A2, USP14, HSPA8, UBA52, SOD1, MYL6, MYOM1, PKLR, MYOM2, FH, MYL11
Column: mmc5.xlsx-Table_S5-Unnamed_1

Paper: PMC12819037
